Paper: PMC10975854
Gene lists read by software from the paper's tables and supplementary files (Rummagene). Names were converted to human gene symbols, whatever the organism studied; row order is not kept.

Column: toxics-12-00226.nxml-Table_3-Gene; toxics-12-00226.nxml-Table_4-Gene
Genes (18): ALAD ATP7B CYP3A4 CYP3A5 CYP3A7 FADS2 FADS3 GCLC GCLM GPX1 GPX4 GSTP1 MT1A MT1M MT2A MT4 MTHFR PON1
